Paper: PMC12634902
Gene lists read by software from the paper's tables and supplementary files (Rummagene). Names were converted to human gene symbols, whatever the organism studied; row order is not kept.

Column: sj-docx-1-isp-10.1177_00207640251345028.docx-3-Unnamed_0
Genes (5): OPN1SW UBE2D1 PRTN3 DBT TRIM39
